Source: Rummagene, which extracts columns of genes from supplementary tables. Genes are given as human symbols even where the study used another organism, and not in the table's order.

Genes (50): FOXO1, ECSIT, IRF2, IFNA14, IFNA21, TP53, IRF4, IL1RN, IFNA4, CCL5, IFNB1, IL5, IFNA8, IFNL1, MSC, PSMD10, JUN, IRF3, IFNA5, IFNA10, MYCN, NFATC2, RELA, SREBF1, IFNA16, HMGB1, MYC, IL1B, TNFSF12, FOXC2, NKX2-3, SOX2, IFNG, TRIM24, IFNA6, GATA3, PRL, STAT2, BRCA1, STAT1, IL18, IL17A, IFNA7, IFNK, IL1A, IRF5, IL21, IRF1, IRF7, ZBTB16
Column: 12864_2016_3306_MOESM19_ESM.docx-0-Upstream_regulators

Genes (9): JAM2, NDUFV1, NDUFS6, COX7A1, COA5, NDUFS8, NDUFB7, PLIN5, CYP4B1
Column: 12864_2016_3306_MOESM21_ESM.xlsx-Sheet1-Additional_File_21_qPCR_validation_of_RNA-seq_data_on_a_random_selection_of_nine_differentially_expressed_genes; 12864_2016_3306_MOESM20_ESM.xlsx-Sheet1-Unnamed_2

Paper: PMC5120530
